Paper: PMC11314168
Gene lists read by software from the paper's tables and supplementary files (Rummagene). Names were converted to human gene symbols, whatever the organism studied; row order is not kept.

Column: molecules-29-03684.nxml-Table_1-Unnamed_0; molecules-29-03684.nxml-Table_2-Ligand
Genes (5): C2, C3, C4A, C5, C6
